Source: Rummagene, which extracts columns of genes from supplementary tables. Genes are given as human symbols even where the study used another organism, and not in the table's order.

Genes (369): MMP11, RAPGEFL1, CD40LG, CEP131, TCL1A, TMEM81, H3C6, KCNMB1, L3MBTL4, SH2B2, ZMAT4, ZNF347, SMPD3, HSD17B1, NRTN, C19orf33, ADAMTS14, FOXB1, CCRL2, IL18RAP, CPEB1, AFF3, CHRNE, SLC36A1, OR4D9, CCNJL, CCDC148, DAPL1, PHLPP1, GARNL3, SIGLEC9, TIGD2, CXCL8, PRICKLE3, H1-0, S100A12, KATNAL2, CA2, LIPC, CCDC170, ZFR2, SLC25A10, EPS8L1, DLGAP3, KLHL34, RAPSN, HTRA1, SIGLEC7, CCDC40, TMED8, ERCC2, TNNI2, EFHC2, MTCP1, PCDH11Y, H2BC11, ALOX12, TLE1, PRDM15, FANCL, DUSP5, MPIG6B, PTGFRN, FNBP1L, RNF212, ENPP1, BCO2, TLE6, H4C2, CACNA1F, ARVCF, TMC4, EFCC1, ANKRD23, HES4, RTN1, BNC2, ZNF280C, SAMD14, DNM1, PJVK, CAVIN2, GAS2L1, MANEA, RTKN, SIRPA, ZNF20, FCGR2A, TNFRSF11A, TIPIN, GCNT3, NLN, HYI, COL4A3, HOXA1, CHST2, TMEM240, SPATA1, MIPEP, SGO1, DCAF4L1, CPT1C, ZNF135, C3AR1, COL4A4, CRYGS, ERI2, H2AC16, GLT1D1, PPP1R36, CDH1, TNFAIP3, ZNF763, ABCA9, KRT81, S100A9, PCDH1, H4C4, RANBP17, SPA17, ENKD1, MYO1E, KLB, DAB2IP, PDXP, LRG1, CCDC200, CLEC7A, TRIM36, S100A8, MPP1, TMEM231, H4C9, CELSR1, RAMP1, TUFT1, ABAT, RGS6, SGMS2, C1R, HOXA10, TSPAN9, SPINT1, SPTSSB, LIN7B, KAZN, KCND3, RUNDC3B, KRT86, RGS2, GNG11, B3GALT2, PCSK4, MATN2, ZNF287, MDK, MEF2C, HORMAD1, TRIM2, ZFP28, HAP1, CENPP, CALY, CARD14, IRAK2, HECW2, LACTB2, TRIO, RAB36, HRH4, ZNF462, B9D1, PLPPR2, CELF5, HMGCR, CYP46A1, XRCC3, DISP3, TDRD7, ZNF618, ADAM12, RGS18, IMPG2, MGST2, SULF2, CDC42BPG, AKR7A3, NEK10, TPBG, PPBP, RGS1, THBS1, ROBO4, MEF2B, ASB9, CMTM4, SMIM10, FSTL3, FAM53A, DUSP10, FSTL4, ZNF467, ANGPTL1, GRK3, PTGS2, MAFF, RPL17-C18orf32, CLU, H2BC14, IGFBP7, TGM2, TRIM7, CHST13, CSF2RA, CCDC68, RAPGEF5, GGH, PLAAT2, EDAR, FLT4, BTK, RNF215, NPFFR1, MAPRE3, ARSJ, FAM167B, CCND1, PTAFR, UPK2, COLGALT2, C19orf81, LDB2, LOXL2, PIK3R6, PRKAR2B, SMIM10L2A, KIR2DL4, IL1B, ANKRD55, CSTA, BEX1, ATP8B4, ZNF835, ST14, FGF7, EGR2, EREG, CD300C, SERP2, SNX8, TCF4, SH2D1B, TREM1, SRC, FCRL2, ARL9, PROX2, CLEC11A, CASTOR2, NUDT11, NRGN, SMIM33, SPRY2, C1orf198, CALD1, NPIPB13, KIF13A, ZCWPW2, ZNF484, RHOBTB3, ALDH3A1, SYT12, TIE1, C19orf67, LTBR, IRGM, CMTM1, HNMT, TNFRSF4, MACC1, DRC12, MS4A6A, ZNF233, ANKLE1, ADGRE3, PITX1, TROAP, ZNF285, PCP2, MYL9, HEMGN, MISFA, NHLRC1, PODXL, TNS2, PDGFA, EVI5, TOR4A, RBPMS2, IL18, PHACTR1, NPIPA1, LIPH, SNCA, FANK1, CDNF, S100A2, DNAJC18, CIMAP3, SEMA3G, TST, PLSCR2, ARHGAP8, ANKDD1B, PIGZ, CHRFAM7A, TEX22, RRM2, NR4A3, STAB1, PCDHGA8, KCNE5, ANK1, CFL2, PRSS57, NPTXR, LAYN, RAB38, H2AC19, ZNF185, LBX2, CXXC4, CIDEB, IL1R1, SLC6A13, LAT2, BUB1, LAPTM4B, HCRT, PTPRN, CFAP54, PRSS22, CYBRD1, CNBD2, GOLGA8M, SPRED3, RBM47, NOTUM, NOD2, GCNT1, LGALS9C, FGD4, ZNF610, MIA, MMP17, AFG2B, JCHAIN, RBFOX2, LRRC24, LILRA5, TNFRSF18, CHPF, TBC1D3L, ACRBP, NFKBIA, ASGR1, BEGAIN, CCL3, LIPT2
Column: 41467_2020_17834_MOESM12_ESM.xlsx-Sheet1-DEGs_of_different_stages_of_effector_CD8_T_cells
Caption: CD**8**  Supplementary Data 8

Genes (607): ME1, CENPF, HHEX, PTGIR, ANKRD9, SPDYE16, ELOVL6, SHPK, CABLES2, ARK2C, FRRS1, FCGR2B, DHODH, ADGRG5, PLA2G7, SLC4A10, H4C11, TIGD3, CD36, AK1, GSTO2, CEP112, SERF1A, KIT, ACTMAP, KIR2DL3, CARNS1, CCDC74A, EPB41L4A, VWCE, DST, SGK1, ACVR1B, VSIG10L, AGAP9, IGSF10, FOSL2, P2RX1, ZNF81, RASSF4, MYL4, ZNF547, PAK6, NUSAP1, LHFPL1, SLC66A1, C16orf95, CHAF1B, LTK, C1orf53, CAMKK1, MMP28, PVRIG, FRY, CLCN2, NXN, GADD45G, PALLD, AJM1, BLK, P2RY14, BSPRY, BOK, EIF4EBP3, NME2, H3-5, IL18R1, CACNA1C, GTSE1, FAM171B, RTN4RL1, EEF1G, CENPI, H4C13, NCAM1, NUAK1, LINGO3, ARHGAP32, BCL2L2, CRYBG2, ICA1, GOLGA8N, KLF8, CTBP2, KYNU, CD72, PTPN13, PAK3, AQP9, RHOXF1, GPD1L, CNTN2, P2RX7, SLC1A4, PDZD2, NEUROD2, TPX2, CNIH3, ARHGAP11A, FIGNL2, MUC12, BACC1, PCOLCE, WTIP, CTNNAL1, MZB1, GAS7, NME8, AKAP19, ITGAM, RAB24, USP31, EIF5AL1, LNP1, B3GAT2, MICB, KCTD3, SLC49A3, SESN2, OSBPL10, RGS12, ADAMTSL4, SCN1B, CRIM1, ATP6V1C2, SYCP3, IRF5, PF4, BCAS1, LONRF3, ARL4D, ADGRL1, CYP4F22, GSC, FRMD4B, SMIM11, ITPRIPL2, PEAK3, MEIOC, PINLYP, IL23R, B3GNT8, NAGS, RBM44, ENAH, DOCK3, VIL1, TSPOAP1, COPZ2, MYL11, CEBPA, TRPM2, PILRA, FBLN7, AGAP1, ITGAX, PTGDS, MCM2, POLD4, KLHDC8B, UTS2, METRNL, CD300A, POU5F1B, SOX7, NBPF20, ZNF433, KCNH3, KLRF1, VANGL1, HLA-DOB, VAV2, CXCR6, TMEM217, GABARAP, MELK, LLGL1, GASK1B, SPON2, TMEM273, ZBTB5, SDC4, RPS6KA6, GRB10, PI4K2A, SERTAD1, DNMBP, CD93, BHLHE40, KIR3DL1, KLRC1, VIT, MLF1, RAB6B, HSD17B6, CNTLN, CILP, NTN4, SLC4A8, ZSWIM4, PLPP2, IFITM10, SLC35D4, KLRD1, GPR141, U2AF1, TLR2, ALDOA, GOLM1, C8G, COL17A1, CACNB4, DEPDC4, VCAN, SLC3A1, NCR3, NAP1L2, RND1, PLEKHA4, EDDM13, CES1, POLR3G, GPR37L1, PLSCR3, CCR1, BEST1, ZNF749, TLR1, FAM110C, LYN, PHLDA1, SPIRE1, MED12L, SACK1H, CPEB3, AMACR, GZMB, NFIL3, SERPINA1, CPEB2, IFI44L, GSN, ATP9A, DDR2, TG, LILRB1, CIMAP1B, RGS17, COL13A1, C1S, ERMP1, SGCD, TRIM54, BANK1, CFAP45, CREB3L3, RIMS3, TTYH3, PHETA1, CYTL1, FSD1, HIGD1B, TTC38, ZC3H11A, TENT5C, TMEM38A, IL17RE, ZCCHC14, PLAUR, NFE2, CCDC183, OR11G2, PLA2G2C, KLRB1, USP30, MYO3B, NDUFA7, ADGRG1, PCDHGA10, AKR1C3, FCER1G, XPNPEP2, LATS2, PLEKHG3, ABCG2, HECTD2, CSRNP1, PROK2, FERMT2, MC1R, CLSPN, GNAZ, FCHO2, SLC24A1, PMAIP1, ENTPD7, GATA6, ZNF324B, MCTP2, SLC14A1, ODAD1, COLQ, HOXB3, RRM2, ZSCAN5A, CLIC4, CCDC9B, DAB2, ENO3, CNKSR3, TTLL7, IFNG, SLC15A3, BCKDHA, NEK2, MRPL38, P3H1, C17orf58, CCR10, PRSS23, SCD, ATP6V1G2, DEGS2, PAM16, NBPF14, DNM3, PHETA2, TMEM198, ANKRD13B, KCNE1, TMCC3, FKBP1B, GLYCTK, SCD5, LIN9, MAP3K21, MLC1, CD68, SPRED2, FAH, ARPC4-TTLL3, BFSP1, SGSM1, TTYH1, ADAM28, FMN1, PIK3AP1, ZNF133, H2BC17, ERBB2, WFS1, UBXN10, FCGR3A, CHCT1, GAB1, KCNA2, SEPTIN8, ANKRD33B, IL12RB2, BRSK1, ASCL2, NEO1, VXN, IL4I1, NPIPB11, SLC2A8, C18orf32, GOLGA6L4, CDKN3, HDAC9, ZSCAN31, PLEKHA7, ARRB1, TLCD2, ESRRG, ADRB2, PLXNB2, SUSD4, IKZF2, PLD1, CCDC24, TKTL1, ADAMTS1, SYCP2L, NAT1, SLC2A9, DHDH, AGPAT4, CEBPD, HPGD, GSAP, CDK2AP1, CLEC12A, MINDY4, TRIQK, SERHL2, HMOX1, ATG2B, SYK, THBS3, S100A13, CDA, SERAC1, ZNF532, WDR47, SBSPON, LRP6, KIFC3, ZNF365, CADM1, CYRIA, ID1, ZFHX3, TYROBP, LMTK1, CRAT, CLIP2, MACIR, KIR2DL1, PLXND1, ARHGEF19, FBXO6, C10orf95, SEMA3C, MYLK, YPEL4, PPFIBP2, F7, ZBTB32, PDCD1LG2, CDKN1C, ANKRD31, TSPAN15, TBXAS1, RAB11FIP5, ZNF317, RUMY2, FGR, EPHX4, MTMR8, SCIMP, BOLA2-SMG1P6, SLC1A7, HK3, ENKUR, IL1RAP, OR52I1, ACCS, RNF122, CDC42BPB, CTIF, PNMT, KCTD10, EVA1B, MEIG1, RAB27B, LKAAEAR1, CATSPER1, NCR3LG1, DNAAF11, RGS16, CCDC50, EDA2R, OSBPL5, HDX, PLXDC2, ATP1B1, NET1, FSBP, POLD1, DPCD, CSGALNACT1, SLC9A1, PPP1R9A, ELOVL4, POLE2, OTUB2, PDZD4, ARMC9, PLOD1, KIR3DL2, ARL5A, COL19A1, FGD2, PRICKLE1, B3GAT1, KIAA1958, GNLY, LMCD1, NME9, PSRC1, APOBEC2, GNAL, S100B, B3GALT9, MPEG1, IL26, DDR1, PRC1, DOC2A, LPO, FGFBP2, CPS1, NRIP1, CCR2, POMGNT2, LMNA, HS3ST1, CACNA1H, IQCN, B4GALT2, NCR1, TM6SF1, LRP1, FEZ1, ETNK2, ETV7, RBFOX3, CMBL, CCR6, SEPTIN4, ERCC6L, CASTOR1, FBXL6, H3C12, KRT73, SCRN1, BOLA2, SNX22, GPBAR1, H2BC3, PHLDA3, TBKBP1, CYFIP1, CNTD1, FSIP1, NCKAP1, KRT72, ZNF416, ATG9A, LAMA2, LGR6, SUOX, ZNF746, GZMH, EFNA5, CHEK2, ACKR4, PRSS16, S1PR5, GPR137, SIPA1L2, ST3GAL4, EML6, TIRAP, HSPA6, FAM43A, CMKLR1, GPR52, DLG5, ZBTB16, SPATS2L, CD38, SPIN2A, IRF8, RAB31, ZNF286A, CXXC5, FHL2, HAVCR2, TENT5A, BOLA2B, PSTPIP2, SERPINE2, FHL3, AQP1, NDST2, PRRG4, LAIR2, STX3, PLK4, IFIT3, SHLD3, GNGT2, CHODL, GLI3, SETBP1, B4GALT6, EEF1AKMT3, RORC, SKAP2, DKK2, CA14, NEXN, STAP1, MTFP1, ROR2, SCART1, TLDC2, NLRP2, LRRC63, CYBB, COL5A3, CD83, TRAPPC5, TMEM86A, TYRO3
Column: 41467_2020_17834_MOESM12_ESM.xlsx-Sheet1-Unnamed_1
Caption: CD**8**  Supplementary Data 8

Genes (218): GPR35, CDCA8, B3GNT4, SOCS6, SLC26A1, SLC52A1, CCBE1, SPRED1, NPM2, LINGO2, GPR19, RNF112, SPNS2, PRDM12, ZP1, ZNF396, CHRNA5, PIK3R3, TOX2, PPFIA3, MARVELD2, FOXD2, CC2D2A, TSSK4, AFG1L, CD300LB, GPRC5C, APOBEC3A, DLK2, DOCK6, RFTN2, LIN7A, GATM, RAD9B, DENND2C, GFPT2, ZNF469, SLC6A20, C3orf18, FRRS1L, TMEM255A, NRSN2, MID2, HBA1, RTL5, SLC35G5, H2BC13, OMG, FRMPD3, RHCE, RWDD2B, CCDC89, DNAI7, SASH1, IL17C, TMEM63C, ZDHHC15, CCR3, SCN11A, SANBR, PARD6G, PIGO, H2AC7, TEX29, NUDT17, TGFA, GLB1L3, OSGIN1, EPOP, ME3, BMF, DGKK, PRR4, FAM209B, SLC7A11, GRIP1, BCL9, FNDC5, WWC2, PDZK1, TMPPE, RPA4, STON1, NAIF1, SKA1, TCHH, CARD6, IL20RB, GOLT1A, ZC3H11B, ZNF713, MAP3K20, MYO18A, HBA2, XRCC2, CYP27B1, TDRD15, CDCA7, FAR2, ACOT1, ITPKA, SOX13, SLC35G1, UFSP1, SKOR1, EFCAB12, KIF19, SCIN, ASMT, POC1B-GALNT4, SLFNL1, HBB, SEMA6C, FLACC1, SUGCT, NATD1, PNLDC1, PDE5A, ANKEF1, AARD, TNFRSF12A, CDH24, CAPN8, PADI2, PRR29, ARHGEF11, TAS2R4, FOXRED2, SIX5, NPAS1, CHKA, GDPD3, AKR1E2, ASB14, TMEM17, CAPN3, PTPRCAP, EPDR1, S1PR3, CPLANE2, ECSCR, ZNF774, GAS1, TCTN2, PANK1, ALG14, ARFGEF3, MPZL2, SUV39H2, TSNARE1, SYTL4, GRAMD1C, RAB20, CGN, NUTM2D, RNF222, ARHGEF28, CYP2E1, IRGQ, NTN1, GPR27, BEND7, AGRN, SACK1G, SPSB1, MED20, SORD, ZNF23, KLHL10, GLIPR1L1, PTPN20, CXCR1, EIF2S3B, MUC20, ATCAY, POPDC2, KLRK1, FDXR, C3orf70, DOCK5, SLC26A4, PEX11A, TMEM35B, ST8SIA6, FAM131B, MAP4K3, ABCB10, LTBP2, AURKB, SPESP1, PFKFB2, ACKR3, ZYG11A, HSD3B7, GARIN5A, DNMT3B, POFUT3, KIF7, HPGDS, NUTM2A, RGS5, SLC5A2, E2F2, LCAT, NEB, H3C11, PRDM10, PCDH12, IGF2BP3, PRR33, H2AC21, CATSPERB, KCNMB3, DNAJB5, CUEDC1, CALCB, RFX2, KLHL25
Column: 41467_2020_17834_MOESM12_ESM.xlsx-Sheet1-Unnamed_2
Caption: CD**8**  Supplementary Data 8

Genes (44): BTK, TAC1, ASH1L, IL20RB, C3, FFAR3, APCS, F12, DNASE1, PIK3CG, OSM, FCER1G, TNFSF11, CNR1, PTGER3, ADCYAP1, NLRP3, DNASE1L3, ADORA1, IL6, SELENOS, EDNRB, NPY5R, HLA-E, PARK7, ADAM8, PPARG, C2CD4A, TNF, PTGS2, IL6ST, INS, CCR7, KLKB1, FFAR2, C2CD4B, TNFRSF11A, CREB3L3, GSTP1, ZP3, FCGR2B, OSMR, IL1B, RHBDD3
Column: 41467_2020_17834_MOESM9_ESM.xlsx-Sheet1-Unnamed_1
Caption: (Fig. 2e, f, P < 10−117 according to the Wilcoxon rank-sum test; Supplementary Fig. **5**)  Supplementary Data 5

Genes (299): GAB1, CXCL3, DAPK2, CCR4, PGF, ITGA1, RARRES2, ABCC1, CALCA, CXCR5, HSD3B7, EDN1, FPR2, DDT, PLA2G7, XCL1, SLAMF8, STAP1, MSTN, RIPOR2, WNK1, CCR2, LGMN, CSF3R, P2RX4, PIK3CD, IL38, TMSB4X, CXCL10, AGTR1, CXADR, IL36A, RHOG, IL1A, C5, RAC1, IL6R, CXCL13, KLRC4-KLRK1, SLIT2, DEFB109B, SWAP70, IL12A, HMGB1, CXCL1, TGFB2, PF4V1, CCL2, PREX1, GSTP1, HOXB9, IL23A, PLA2G1B, CCR6, MPP1, CXCL11, PLEKHG5, PDGFRB, FGF4, ADAM10, THBS1, S100A8, CCL17, THBS4, EGR3, VEGFD, CMKLR1, PRKCQ, EDNRB, CORO1A, GPR183, LYST, SLC8B1, CCR7, FGF1, CCL16, RPS19, HMGB4, IL17RC, TRPV4, DEFA1B, DEFB130A, CHGA, RAC2, MOSPD2, CCL15, EPHA2, CRK, CXCL16, IL10, PDGFB, PLXNB3, GBF1, NCKAP1L, PARVA, BIN2, CCL25, FLT1, IL36G, PDE4B, GAS6, TIRAP, TNFSF11, DYSF, TIAM1, CREB3, LEF1, ELMO2, GPR18, PRKCD, DEFB130B, HRH1, JAML, VEGFC, TNFRSF11A, CAMK1D, LYN, CCL24, CORO1B, S100A14, C5AR2, MAPK3, LGALS3, NUP85, CCL26, ARHGEF5, ARHGEF16, PRKD2, ADGRE2, CXCL12, F2RL1, S100A12, LGALS9, CCR9, NBL1, C1QBP, FFAR2, ITGA9, S100A7, CCL4, MTUS1, IL6, DOCK4, LOX, KIT, KLRK1, VAV3, S1PR1, MST1, CCL27, CALR, DEFB104B, ADAM8, VAV1, SBDS, CCRL2, SAA1, IL1RN, CCL21, PADI2, ANXA1, CCL3, GREM1, CCL13, MAPK14, HSPB1, MMP28, VCAM1, CCL18, PTPRO, HBEGF, SYK, BCAR1, FGFR1, PTN, CCR3, HRG, ACKR3, DEFA1, CX3CL1, TAFA4, C3AR1, CCL14, KDR, TMEM102, AKIRIN1, DEFB4A, LBP, TRPM4, CYP7B1, TRPM2, CCL28, IL1B, PDE4D, CXCL6, CH25H, VEGFA, CCL19, DUSP1, PIP5K1A, BST1, NR4A1, TNFSF14, SEMA5A, IL36B, CXCR2, CYP19A1, SAA2, SCG2, NOTCH1, PIP5K1C, ACKR2, CSF1, MET, HMGB2, CD300H, HGF, IL37, PPBP, CCL11, DEFB103A, CCR8, CX3CR1, FCER1G, EPHB1, CCL5, CCL20, CXCR6, ANO6, CXCL5, F7, MDK, CXCL8, MIF, CCR10, GPR15LG, CXCR1, IL16, VEGFB, FGF16, CCL8, OXSR1, PIK3CG, SFTPD, CCN3, ITGB2, EDN2, CXCL9, WNT5A, EDN3, PRKD1, CCL3L3, ARRB2, CKLF, IL36RN, CCR5, JAM3, CXCL2, CNR2, SLC12A2, RAB13, SERPINE1, CXCR3, C5AR1, PF4, CXCR4, NRP1, FGF18, DEFB104A, STK39, KARS1, SAA4, S100A9, ADAM17, CCR1, LPAR1, CXCL17, CCL1, XCR1, CD74, PDGFRA, AIF1, DEFB103B, CCL3L1, IL17RA, SMOC2, FGF2, CXCL14, CCL7, PDGFD, ZNF580, XCL2, GPSM3, ACKR4, CRKL, CCL23, PTK2B, CCL22, AZU1
Column: 41467_2020_17834_MOESM9_ESM.xlsx-Sheet1-Unnamed_2; 41467_2020_17834_MOESM14_ESM.xlsx-Sheet1-Unnamed_1
Caption: (Fig. 2e, f, P < 10−117 according to the Wilcoxon rank-sum test; Supplementary Fig. **5**)  Supplementary Data 5

Genes (723): F3, C16orf95, EPM2A, CD83, IL18R1, LRRC19, SLC12A5, BMERB1, KCNA7, PELI1, CXCL8, CHRNB1, SV2C, NFIL3, ZNF846, PM20D2, PRSS57, PSMA6, FAM124B, RLIG1, KCNG2, NFKBIE, C10orf88, ATF3, SIAH1, HNRNPA1L2, ESCO2, FTSJ1, NOD1, PGAP1, ZNF687, APBB2, ZIK1, NKIRAS1, WDR55, BACH2, ADGRF3, MAPK8IP1, CDKN2A, APOO, CDCP1, ANKDD1B, CNNM4, CLEC17A, ZNF229, PDE4B, APBB1, PLEK2, ARL5B, FFAR2, SPAG8, DERL3, TCEAL9, PLCH2, ZSWIM1, CABYR, LAMB2, GIPR, KBTBD3, DOCK1, MRC2, ZNF492, TNS2, RHNO1, SKP2, NLGN2, DTNA, VSIG10L, NOXA1, SLC35F3, ZNF827, ZNF362, CDK3, ARHGAP23, CCL3, CXCL9, DRICH1, CNFN, SACK1G, UBE2O, RAD51B, DDIT4, EREG, TUBG1, FHIT, PROSER2, HTRA2, H2BC26, TOE1, SEZ6L, PPP1R35, WEE1, TRIM32, ADAM28, DENND2B, FGFRL1, ZNF320, CD82, FAM20A, TBC1D22B, OLFML2B, CLCN4, MSANTD2, GGT7, SLC47A1, FOSL1, CHTF18, FAM174B, PPP1R13L, TVP23C, PIPOX, FRMD4A, FCRLB, RIBC2, HPGD, RNF175, ARVCF, FAM227B, PAQR6, ACBD4, PXYLP1, CLEC9A, USP12, SLC25A33, CCL20, LRP6, RAB3A, SERINC2, EGLN3, SLC22A16, IL31RA, ATP1B1, PCSK4, ELF3, MYBL1, ZNF141, MEX3D, ABL2, GPNMB, TM9SF1, ANKRD9, TBC1D32, THBS3, C1QC, ACVR1, ADORA2B, CAVIN3, ATL2, ADAMTS10, ECHDC3, ZNF100, TMIGD3, H1-1, GJC1, PPIP5K1, NRTN, LCA5, MAFF, ZNF212, FAM81A, SPATA45, P3H4, GPX7, TMEM42, H4C8, GAN, RNASE3, PCGF1, C17orf75, PKIB, LAYN, HOXB4, RASGEF1B, RTL8B, RIPK2, LTC4S, NWD1, SPTBN1, ROM1, INF2, EIF2B2, ZNF704, NTSR1, UNC119B, MACROH2A2, ZNF814, ZNF277, NDRG2, PPP2R2B, JMJD4, FKBP7, IDO1, SLC39A8, EVI5L, SELENOP, DDR1, OR52K2, SLC1A3, LOXL2, MRC1, EGR3, UTP20, TAF4, PARM1, GPRC5B, PLAT, SLAMF8, TRIB3, ZNF219, CCSER1, MS4A4E, MRPL19, RBKS, CARNS1, FPGT-TNNI3K, TANGO6, SDS, LGI4, NOMO2, CEP112, CCL4L2, IL7, SMIM11, H2AC6, EVA1C, B3GNT7, OSM, AXL, C15orf62, IFI27, PLCXD2, RBP5, CCDC68, GPX3, NRP1, ZDHHC23, ROBO1, HYLS1, RTN4RL2, ATXN7L2, PPP1R14A, B3GALNT1, ALOX12, ZNF823, SHISAL2A, ITM2C, LGMN, PLEKHG2, ZNF469, EFHC1, CCBE1, ADCY3, PTGER3, RAPGEFL1, SSC4D, CCR6, HIF1A, DMD, CD320, SLC38A12, SRGAP1, FBXL8, RHCE, APOBEC3B, PHACTR1, NOCT, ZNF304, SPMIP4, ADSS1, BHLHE40, HLA-DOB, ARHGEF37, OTUD1, RAB38, CEP295NL, CD274, RHOU, SYTL2, PTGS2, EZH2, TANC2, HAS3, PNPO, SHMT1, TMEM191C, FBXL22, TRMT10A, DHCR7, CELSR1, POMT2, PRDM8, DNAAF1, H3C12, ROPN1L, C14orf132, APOE, FITM2, PRDM11, TSC22D1, HPN, BBS4, EPB41L5, MMAB, PGAP3, TXLNB, RHOBTB1, ABCA5, ANKRD22, EMP2, MATCAP1, CPAP, AMPH, OTOA, GNRH1, FCER1A, BIN1, OLFML2A, SNAI1, PLPP3, CCL4, NEXN, SSTR2, LPAR5, VSIG10, SOCS3, H2BC5, MISP3, HDGFL3, EXPH5, RETN, RAB3B, EDN1, DNASE1L2, TPD52, ENHO, RIMKLB, PLXDC1, VSIG4, CD72, PDLIM1, SNX33, GPR183, ZFP69B, POMK, TCTN3, SLAIN1, GRIN3B, LRRC1, PMEPA1, SLC19A2, PREB, FADS3, RASA4B, ERMN, COMTD1, CENPK, LRWD1, DPPA4, HLA-DOA, ERCC8, L1TD1, ODAD1, NBEA, ZNF449, SYNJ2, DCUN1D2, C1orf21, GNG7, SERPINB2, SCN1B, TRAF3IP2, IDNK, ADAMDEC1, IL1R2, ZHX2, ADGRG6, MRPL22, AHRR, TMOD1, COXFA4L3, ZNF519, MGAM, MZB1, RAB43, DDO, ARC, CRB2, ASPH, TNFRSF11A, GPR55, HOXA9, CLDN12, IL10, ASPHD2, LRRC49, ERCC2, MYO5C, TMCC1, MTUS2, CXCR3, CCDC134, SIGLEC15, SLX1B, ZNF70, CSRNP1, ZNF852, ESCO1, MYO10, MCM2, TESK1, STK32B, XKR6, BEND5, TMEM273, NET1, ZC3HAV1L, GPR161, CENPV, HIVEP2, MB21D2, AREG, GAREM2, TNF, TSEN2, F12, TSGA13, CDCA7L, CKM, TMEM86A, PORCN, LSMEM2, POU2AF1, P2RY14, APOOL, APOC1, BCL2L15, TEKT5, ZNF747, DNAJB5, IER3, GEM, NLRP3, SLC22A31, TNFRSF21, RRM2, LMAN2L, MAPK6, JCHAIN, SLC25A35, SLC7A8, MMP19, PLPP5, ESRP2, NHERF4, CBR3, HOXB3, TP73, DAAM2, LILRB5, CCL28, PAX8, ALDH1L2, HDAC11, FAHD2B, ARHGEF39, SLC16A4, LHFPL6, TMEM156, TNFRSF12A, SAG, TFAP2E, PMAIP1, BEX3, SLC9A7, CNTROB, H4C9, KIF11, ZNF419, ALS2CL, HACE1, NUF2, RNLS, GAR1, ZP3, SLC6A8, GAL3ST4, RAG1, TOP6BL, ESYT3, PTX3, ZNF30, ZNF574, KRABD2, PODNL1, HSPA14, CA11, KCNMA1, CXCL3, ADHFE1, SEMA6C, ASAP2, CPSF4, RASGRF1, ADM, GCNA, ZNF792, ACKR3, PABPC3, SPACDR, ABCC6, HES6, SLC4A3, SATB2, FAM161A, MREG, ST6GALNAC6, GADD45B, HRH1, ELAPOR2, CDC42BPA, GUCY2D, CCL3L1, TYSND1, H2AC7, KNL1, TMEM106C, LRFN1, GARIN4, IPO11, POFUT3, SIGLEC12, OR11G2, ABCB4, C9orf43, PIERCE1, P2RY6, ZNF18, ME1, IL6, ZFHX2, RAVER2, ZNF543, RASGRP3, AGK, GFI1B, H2AC17, MTMR2, TSACC, NR4A3, TTC7B, NFATC2, IRAK2, SLC9B2, GGT6, OASL, MAP3K8, MEX3B, ANKRD46, CABP1, GSTCD, FOXD2, FBXL14, ME3, ODAD4, CDH1, TMEM201, HSD11B1L, CD79A, CDK7, LCN12, RYR1, KLRG1, ZFP62, NUDT7, RAB9B, ZNF571, DLEC1, TRAF1, PLSCR3, LRRC46, ADAM20, RMDN2, UPK3B, VSTM2L, ST6GALNAC2, SMIM35, DEPTOR, PCDHGB6, VILL, C8orf89, FOCAD, CXCL2, PARP2, SLC2A1, TLE1, ZNF69, BCL3, GRIP1, NRP2, THBS1, ZBTB26, RELL2, SLC39A14, FCRL3, DUOX1, A2M, ALOX15B, COLEC12, ZNF737, IFNL1, MPV17L, BUB1, ACAD8, MGP, JAM2, ZC3H12A, SLC41A2, ZNF776, ADAMTS2, DNASE1L3, TFPI, PALD1, GTF2E1, NRBP2, RBM44, HGH1, SGSH, PTGFRN, MEX3C, XCL1, SKOR1, TMEM52B, CCDC51, GRIN2D, RNASE1, SAMD10, PNPLA7, CH25H, BBS12, ANKRD13B, CD109, ARMC5, ZEB1, RAB13, TEX22, RAB39B, ABCG1, NEURL2, CRACR2B, FCGBP, IFITM10, SLC51A, ZNF782, PTDSS2, ELAPOR1, SCLY, PJVK, SCAI, JPH4, IL1B, TMEM232, MYLK3, PLD6, GRIK5, SGPP2, HIGD1B, IL11RA, CD226, TMC7, EGFL7, ZBTB10, TCN2, SAV1, SLC7A5, HSBP1L1, NDST2, USP53, TRIM13, DTNB, WDR76, NARS2, TLL2, KLF9, LIN37, TNFAIP3, ZNF726, SAMSN1, H2BC21, KLB, REEP6, SERPINF1, GNMT, SPRY2, AIFM2, LMBR1, MACROD1, LMNA, ECT2L, ASB2, G0S2, FBXL13, TIGD4, PFKM, GAMT, THAP2, ACOT7, TDRD9, BCL2A1, BTD, PNOC, NUBPL, E2F5, BTG3, ZNF570, SNX25, ELOVL6, SPRYD4, NR4A1, MPP3, DENND5B, RBPMS, BORCS8-MEF2B, LSMEM1
Column: 41467_2020_17834_MOESM7_ESM.xlsx-Sheet1-DEGs_of_different_stages_of_monocytes
Caption: the severe stage-specific monocytes, including previously reported cytokine storm-related genes such as TNF8, IL108, CCL**3**  Supplementary Data 3

Genes (243): ARHGEF12, GLCCI1, GDF11, CCNB1, PDE6A, TNNT3, SCML2, CNIH3, CAVIN2, NR1D1, PPFIA3, LAPTM4B, RGCC, PAGR1, RFESD, IRAK1BP1, UNC79, CTSL, C6orf132, KLF5, H2AC8, CLYBL, C1QB, ENO2, TPST1, EEF1G, ZNF626, CD22, GATM, RAB11FIP5, NIBAN3, STMN1, MEST, PARP15, ADGRA3, IFI44L, BAIAP3, PCP2, OSMR, ALG9, KRTCAP3, SSC5D, MS4A1, HOPX, EIF2S3B, GNG11, PRPF40B, EDC4, EIF5AL1, IFI6, POLD4, IKZF3, PAX5, TRIB2, NBPF12, CLIC2, RNASE4, SMPD3, ERG, HAP1, BLK, TMEM132A, GZMA, NPIPB11, CD6, NKG7, MRPL53, CD1E, C18orf32, MCM4, GNG10, GARIN2, NRL, TJP2, SERPING1, SARS2, SYNC, C13orf46, ANKRD28, ABCA6, LIPE, AKAP5, MATK, RHPN1, PLAAT3, SLC41A1, DDX43, BACC1, EPS8L2, TRIM54, S100B, MAP1LC3B2, ZDHHC19, ZNF843, OCIAD2, CTSF, SYT17, EGR1, CYP3A5, PPIL6, FBN1, TLN2, LZTS3, FOXRED2, DPH1, PF4, ACY1, CCNB3, PKIG, WNT5B, APOBEC3H, APBA1, ARPIN, ZNF280C, ZNF850, SDC3, HLA-DQA1, CDHR5, ZNF670, ANGPT2, ARL6, FGFR1, KCNK7, CRYZ, HOXA10, PDE8B, LYPD2, PRR7, ADAM12, ICAM4, ODAD3, TPH1, EFNA1, CCL5, GNLY, IGFLR1, ERCC5, MTUS1, ITK, NAP1L5, PGLYRP2, HAUS4, NINL, RPP21, PCBP4, TRAPPC5, MELTF, HEG1, KLRF1, NCOR2, NCALD, CD40, MNMIP1, BOLA2-SMG1P6, HAMP, CMBL, GUCA1B, PYGM, PIF1, TEX29, CCDC80, MYOM1, FBXO10, C1QA, CDC20, SPOCK2, MTFP1, GINS2, FLT1, C20orf204, PXDC1, NME2, C19orf18, ZFP37, SPIN2A, SLC25A27, CD24, NDUFA7, EARS2, PPBP, OLR1, DUSP5, GSDMB, LRRC20, FAM180B, PINLYP, ATAD3C, GFI1, P4HA3, MANEAL, SNTA1, GAS2L3, GINS4, ABHD16A, KRT18, MCOLN2, SCNN1D, TPX2, EPSTI1, TFCP2L1, FAM47E, KBTBD8, SYCP2L, MORN1, TXK, ID1, LCK, ADD2, MFGE8, ZNF446, HOXB2, CYP4F3, IFI44, OMG, XKR4, GADD45G, SCGB3A2, LTA, HTRA4, H2AC21, BTLA, CD7, MEIG1, PPP1R13B, TRPV1, KRABD3, FSD2, CCDC154, PI16, C7orf25, NYNRIN, ZNF165, GUCY1B1, PPM1J, SCRG1, STAC2, DUSP2, CHRNE, CD3E, BLNK, CEACAM3, ZNF630, MAST1
Column: 41467_2020_17834_MOESM7_ESM.xlsx-Sheet1-Unnamed_1
Caption: the severe stage-specific monocytes, including previously reported cytokine storm-related genes such as TNF8, IL108, CCL**3**  Supplementary Data 3

Genes (204): IP6K1, PITPNC1, ABRAXAS2, MICAL2, ZC2HC1A, BCR, SYTL3, EPM2AIP1, TASL, FUCA1, MAGEF1, GCN1, RNF20, AGGF1, MRPL2, FAM53B, RIOX2, AMPD3, PLXND1, POLG, DCLRE1C, SHC1, ATAD1, NME6, RALGAPA1, ST3GAL5, EXOSC7, BDP1, DIS3L2, MORC3, FAM76A, DCAF8, FBXO42, EPS15L1, TRPC4AP, MCPH1, SMYD4, SLC37A2, CDC14A, ANKFY1, QTRT2, SEMA4B, ABCF3, SNX11, ORAI2, SYNJ2BP, PROSER1, MTFR1L, ARHGEF3, SPRYD3, LTB, C6orf47, WDR46, CHTF8, TTC14, RAD54L2, PDK4, HEATR5B, FAHD1, API5, KHDC4, VIRMA, NUCB2, GTF3C5, SEC23IP, VPS13D, ZFYVE21, LSM14B, TIMM10B, MYO15B, ATR, CDC42BPB, FAM110A, DUSP7, FBH1, RNGTT, RAB11FIP4, TEP1, PRADC1, DUS2, FASTK, PLA2G15, TAF1, ARHGEF11, AP5B1, USP1, ABCA7, UBAC1, DBR1, EDEM3, KAT5, TMEM115, ATP11C, TNRC6A, GLOD4, RNF38, RDH11, SLC25A20, DENND6A, GGA2, TPPP3, HAGH, NEDD9, MRFAP1L1, KLHL6, GCC2, ANKS1A, CD180, ARMC1, SYNRG, RGS3, VGLL4, NCSTN, GIT1, GCNT1, FARSA, NAAA, NOP14, IARS1, VASH1, DEAF1, TTC31, ZDHHC1, ZNF672, DCAF15, NCAPD2, ZNRF1, PRH1, NGLY1, TMEM106B, SIPA1L1, HAUS6, BTN2A1, TDP2, CDK10, ZNF512, SMIM12, SYNJ1, PINK1, COPS7B, MROH1, NSMF, ATMIN, MARCHF7, FAF2, GPN2, ARHGAP1, KCTD10, TMEM11, ZNF397, TTF2, MEPCE, PANK3, APTX, MRPS10, AASDH, NRBF2, SLC7A6OS, UTP23, TMX3, TRAPPC11, TIA1, KIAA0232, ZBTB37, USF3, ABR, PDP1, GSE1, ARHGEF40, PFKFB4, RAP2A, BRWD3, AKAP8L, GTF2H1, TBC1D9B, DUSP18, RANBP6, KIAA0513, TP53INP1, NPHP3, CSE1L, SUN1, TBC1D22A, MICU2, ZCCHC24, WDR6, KSR1, HMGCR, WARS1, PGGT1B, ZNF654, TRERF1, CDYL, TENT4B, HIVEP3, SUPT6H, MRTO4, ZNF791, TCEANC2, ARL16, RFTN1, ZFTRAF1, PPARGC1B, MED16
Column: 41467_2020_17834_MOESM7_ESM.xlsx-Sheet1-Unnamed_2
Caption: the severe stage-specific monocytes, including previously reported cytokine storm-related genes such as TNF8, IL108, CCL**3**  Supplementary Data 3

Genes (448): ZNF660, SYNJ2BP-COX16, HIC1, DKK2, FHAD1, CCL23, TRIM72, NDC80, ZFAT, TMEM220, GSTA4, LYNX1, GPR52, RNF32, PTPN20, CAMK4, CDK20, FOXM1, NSUN7, PLS1, LLGL1, RIMS3, FAM222A, NUGGC, IQUB, HCN2, SLC67A2, XKR9, FANCG, TTLL7, PTPN13, PLGLB1, DHRS9, TCTN2, CCDC102B, FRRS1, RTL5, SYT15, TBKBP1, H3C1, ZNF286A, NEMP1, SYCE1, TMPRSS3, CDKN1C, PRELID3A, TEX38, MTHFD1L, C1QTNF3, SOX7, DTHD1, EGFL8, CCR7, RTN4RL1, MTARC2, IL7R, CACNA2D2, S100A2, DAB2IP, ANKS6, GPR153, SLC29A4, ADGRL1, TIGD3, CTRC, PANO1, TTN, BAMBI, SENP8, METTL27, SMG8, IQCK, GYPE, TEX12, SYP, HYKK, HES4, KAZN, C17orf100, SETBP1, PRR5, ZNF490, ZC3H11A, DYNC2I2, PTPN14, XPNPEP2, STKLD1, TNFRSF25, ARL10, HSF2BP, CD19, GPT, PPP1R17, RNF122, PLEKHG1, FAM167A, OR4D9, PNMA6A, SCNN1A, IGFBP6, ZCWPW2, TAL2, C3orf18, PGA5, ZNF521, DND1, NTN5, AMT, TCF7L1, ALDH5A1, KLHL35, NOSTRIN, KLHL29, TPTEP2-CSNK1E, H2BC13, MAST2, DEPDC1B, ZNF425, EIF3CL, MYOT, SLFN13, PSMC3IP, C1orf198, CCDC73, TSSK6, ETV7, LRRC56, ANKRD34A, GFRA2, CA8, PCDHGA8, ABHD14A-ACY1, DNAI3, TRPM3, HBA1, CTRL, SVOP, TDRD6, H2BC3, FAM184B, PRR5L, DMPK, PATJ, IL17RE, CLDN9, FAAP24, ADAM22, ICA1L, RFPL2, ZNF461, TMEM204, DYNLT4, SMAD6, ZBTB42, PARD3B, NECTIN3, HAUS5, ZNF436, NRXN1, ACTR3C, FHL1, STARD9, ABTB2, CCDC34, GGT5, VASH2, PPM1N, ATP2A1, NCAPH, NRG4, NPIPA2, DISP2, PTGDR2, CFAP53, GPR20, SCIN, IFT22, ZBP1, EXOC3L1, CDHR4, BMP4, CCDC15, AKR1E2, BSCL2, ZNG1F, WDR31, CKB, DUSP19, SPESP1, CYSRT1, IMMP1L, GOLGA6L6, TSHZ2, NAALADL2, PRR19, FMNL2, HMMR, SPDYE1, RASL10A, FCGR3A, TSPAN10, NLRC3, PLXNA1, FRMPD2, FN3K, SORCS2, MTBP, ODAPH, B3GALT9, CHD5, LCLAT1, WDR5B, SKAP1, HBB, MSMP, NEB, ZSWIM4, C5orf34, NRXN2, ACE, C3, MARVELD3, PDP2, KREMEN2, FOXP3, GPR19, ACSL6, H4C1, GPR18, ANKRD40CL, MINAR1, TF, RIBC1, PARVA, CRABP2, ASTN2, KLRC1, SCGB3A1, LGALS4, IZUMO4, B3GALT2, MYO6, H4C14, SPR, INSYN2B, OTUB2, SDK2, GRM6, TEAD3, FGF11, VWCE, UFSP1, MYH7B, PRKG2, HROB, NEGR1, SLC43A1, KCNJ10, RAB33A, QPCTL, VWF, LRRD1, TNFSF4, MOCOS, EFCAB10, FAXC, CD200, WTIP, TLCD4-RWDD3, ITPKA, B3GAT2, MEIKIN, RNASEH2A, KLF8, SUV39H2, MPP4, DCLRE1A, PGBD1, DOC2B, GARNL3, MEF2B, SEMA4F, ZFTA, CAPN12, MOV10L1, SLC60A1, ZNF248, KIFC1, PEX11G, COL18A1, CEP70, PEBP4, TMEM97, ARHGEF33, SASS6, OOEP, TMEM67, FAAH2, QRFP, PLTP, BMP7, WNT7B, CALML4, CABP4, COQ10A, TMEM25, ZNF709, ZNF391, IL3RA, TTC9B, ZCWPW1, PLEKHN1, KEL, SAMD13, B4GALT6, POLR3G, SLPI, CD40LG, RPGRIP1L, CATSPER3, CENPA, HBA2, NEURL1B, RNF144A, DIPK1A, ZNF483, MC1R, APBA2, UNG, FAM53A, GPA33, DCAF4L1, CLEC6A, PKN3, KIF4A, TMEM237, DNAJC28, FAM90A1, ECRG4, CACNB1, COQ3, ZKSCAN7, SPTBN5, CELSR3, PNMA2, SLC22A1, FAM234B, TTC34, NOG, CIP2A, SHISA4, WFIKKN1, ZNF547, GPX2, IL12A, RAB36, CAPS2, F8A3, FRMPD1, NPIPB13, HSPG2, ADCY2, LRIG1, PKIA, KCP, RNF207, PCDH11Y, BRIP1, PDZD7, APLF, EXO1, PLEKHH1, TMEM217, SGCB, BBS1, FAM124A, ANKRD18B, MBLAC1, GPR22, DPF1, SELENOM, COL24A1, PPL, ITGA10, CCDC62, UNC5CL, MAS1, ZNF627, ZNF439, ZC3H11D, LAMP3, SERF1A, TREML2, ZXDB, CDKL3, CACNA1C, SYNE2, NFE2L3, ITIH4, CLMP, SLC28A3, MYO15A, RHOXF1, ZNF667, DIAPH3, ZNF443, TPM2, ARNT2, LKAAEAR1, GOLGA6L10, IQCC, TPRG1, NEURL1, DDIT4L, CYP2D6, CCDC163, HLA-DQA2, OSCP1, FBXL2, GTF2H4, TC2N, ZNF19, DCDC2B, ZNF502, CLTRN, APOLD1, STAMBPL1, LARGE2, C18orf54, ARHGEF26, MAPK8IP2, GINS1, LYG2, ZBTB7C, HYAL3, THAP10, FAM177B, TMEM44, KCTD1, LTK, FCER2, PRPH2, CHAC1, FAM9C, CCDC171, BATF2, PHACTR3, MACROD2
Column: 41467_2020_17834_MOESM7_ESM.xlsx-Sheet1-Unnamed_3
Caption: the severe stage-specific monocytes, including previously reported cytokine storm-related genes such as TNF8, IL108, CCL**3**  Supplementary Data 3

Genes (9): CCL20, IL6, TNFRSF1B, ADRB2, IL1B, CCL3, IL6R, FLT4, FLT3
Column: 41467_2020_17834_MOESM11_ESM.xlsx-Sheet2-Drugs_targeting_cytokines_or_cytokine_receptors
Caption: are currently undergoing anti-COVID-19 clinical trials in multiple places around the world (Supplementary Data **7**)  Supplementary Data 7

Genes (93): CD1C, NECTIN2, CADM1, CD1E, ARG1, ICAM1, AGER, BAD, CRTAM, CYRIB, PPP3CB, IL13, IL12RB1, VAV1, PTPRC, PGLYRP3, CR1L, DNASE1, FADD, HFE, KLRK1, CD226, AZGP1, HLA-G, LGALS9, IL12B, RASGRP1, NCR3, CD1A, IL4, P2RX7, PGLYRP4, KRT6A, IL23R, MICA, PVR, FCGRT, MICB, CLEC12B, NOS2, CD1B, TYROBP, SH2D1A, LAG3, SERPINB4, PGLYRP2, GAPDH, LAMP1, NCR1, CFH, PRF1, PIK3R6, STX7, DNASE1L3, LILRB1, RIPK3, CD1D, HAVCR2, KIR2DL4, IL21, FCGR2B, IFNG, SERPINB9, CRK, IL18RAP, CXCL6, HLA-F, IL12A, CD59, BCL2L11, SYK, CD5L, LEP, CD55, CLEC7A, SLAMF6, XCL1, AP1G1, PGLYRP1, IL7R, RAET1E, ITGAM, HLA-E, STAT5B, CEACAM1, IL23A, KLRC4-KLRK1, STAP1, ARRB2, FCER2, F2RL1, HSP90AB1, CD160
Column: 41467_2020_17834_MOESM14_ESM.xlsx-Sheet1-Unnamed_2
Caption: T cells exhibited enrichment for positive regulation of cell activation (Fig. 4f, P < **10**)  Supplementary Data 10

Paper: PMC7413381
